Paper: PMC4334603
Gene lists read by software from the paper's tables and supplementary files (Rummagene). Names were converted to human gene symbols, whatever the organism studied; row order is not kept.

Column: 13148_2014_37_MOESM1_ESM.doc-0-Name
Genes (5): LMX1A, NKX6-1, ONECUT1, PAX1, SOX1
